Paper: PMC11727660
Gene lists read by software from the paper's tables and supplementary files (Rummagene). Names were converted to human gene symbols, whatever the organism studied; row order is not kept.

Column: peerj-13-18143-s001.docx-2-MMP_and_TIMP_cells
Genes (7): MMP12 MMP13 MMP2 MMP3 MMP8 MMP9 TIMP1

Column: peerj-13-18143-s001.docx-3-Inflammatory_cells
Genes (5): IL10 IL13 IL4 IL6 PTGS2
